Paper: PMC11896959
Source: Rummagene, which extracts columns of genes from supplementary tables. Genes are given as human symbols even where the study used another organism, and not in the table's order.

Column: 12672_2025_Article_2054.nxml-Table_1-Target_s
Genes (19): BCL2, BCL2L2, CASR, CD274, CDK8, DNMT1, E2F3, EGFR, LDHA, MDM2, MEOX2, NR5A2, PTEN, SLC2A1, SMAD7, SOCS1, STAT3, TFAP4, VEGFA

Column: 12672_2025_Article_2054.nxml-Table_4-Target_s
Genes (12): ATF2, BCL2, DCLK1, FBXO11, GAS7, GLI1, GSTP1, HOXA4, PKD2, PRKDC, PTEN, TIMP2
